Paper: PMC9505112
Source: Rummagene, which extracts columns of genes from supplementary tables. Genes are given as human symbols even where the study used another organism, and not in the table's order.

Column: jpm-12-01381.nxml--Overlapped_Gene
Caption: (for details, see Section 2: "Materials and Methods"). Resulting PGS model has 84 SNPs (**Table 1**)  SNPs and Weights in the Polygenic Risk Score Model Table 1MTNR1BMGAMTCF7L2RP11-227H15.4; HKDC1HAPLN1PTPRDLPHN2PGROASLCFDP1PROX1-AS1; PROX1PKD1L2SPP1IGF2BP2ARHGAP15FADS2; FADS1
Genes (13): CFDP1 MTNR1B TCF7L2 IGF2BP2 HAPLN1 ARHGAP15 SPP1 MGAM ADGRL2 PKD1L2 OASL PTPRD PGR
